Gene lists read by software from the paper's tables and supplementary files (Rummagene). Names were converted to human gene symbols, whatever the organism studied; row order is not kept.

Genes (231): C9, MICA, CD38, CD274, PCDH17, ITGB8, XCR1, SIGLEC9, SIGLEC5, ULBP3, CLEC5A, CEACAM3, MICB, CDH2, GPC1, IL2RB, ADIPOQ, TIMP2, BCAM, ITGAV, PDPN, THY1, CDH6, SLC5A2, MUC19, CEACAM1, CD68, CD5, PCDH19, CPM, IL3RA, ITGA9, DSC1, NECTIN1, IL7R, CLDN19, CD163, LYN, ICAM1, L1CAM, FN1, NCR1, SIRPA, TMEM204, CLDN10, ITGA11, DSG3, PECAM1, IL2RA, ITGA8, ITGA6, CADM3, VCAM1, ANPEP, PCDH8, SLC12A3, CD22, MMP9, ITGB3, DPP4, CSPG4, DSG2, CLDN12, NECTIN4, ITGA2, CCR4, CD36, GPA33, LAMP2, ITGB5, AIF1, PLXNB1, FCGR1A, TENM1, PCDH1, CXADR, EPCAM, CDHR5, ICAM4, LGR5, ITGB1, PTPRC, CD40, PDCD1, CDH5, TPBG, CD86, FAS, LAMP1, NTRK3, CDH1, MUC16, ITGB6, GSN, PLAU, CLDN1, APOE, F11R, CDH12, SIGLEC7, CLDN11, CD4, ICAM2, CD81, CCR6, CD63, ESAM, VEGFA, CDH13, CDH4, ITGA1, ILK, FOLH1, CLDN17, SLC5A12, CD151, ULBP2, NPHS1, PROM1, CD80, ITGAM, TNFRSF9, CXCR2, TACSTD2, IL1RAPL1, JAML, EFNB2, KLRD1, ADGRG1, AMIGO2, ITGA2B, NECTIN3, CLSTN1, NECTIN2, ALCAM, HEPACAM, NT5E, ITGB4, DSG4, CAV1, ANXA1, CD9, RETN, ULBP1, CLDN6, IGF2, CD3E, CD28, ABCG2, MUC4, ITGB2, HAVCR2, AXL, NCAM1, EMCN, CXCR4, DSC3, TENM4, DSC2, CD33, CR1, DSCAML1, CD8A, BOC, CD24, CCR2, CLDN3, PCDHGC3, EPHA2, SLC34A1, HLA-DRA, SIGLEC1, EGFR, CDH3, CLDN4, TICAM2, CLMP, NGFR, TMEM119, SIGLEC6, CEACAM5, AQP1, ITGB7, CLEC4C, CDH17, IL6, CTLA4, ITGA5, CUBN, CLDN8, CD1C, MUC1, MRC1, LAG3, THBD, LGALS9, DSCAM, LRP2, MADCAM1, MCAM, CLEC9A, ITGA4, CD44, SDC1, CADM4, MPO, NLGN1, NES, SLC12A1, CSF3R, HAVCR1, ALDH1A1, NFASC, ACE2, JAM2, CD27, PLAUR, CD14, PCDHA1, ENG, ICOS, AMIGO1, ITGAX, ADAM10, CR2, CXCL16, ITGAL, KIT, TENM2, CD19, CDH11
Column: JEV2-15-e70235-s001.xlsx-Sheet1-Unnamed_1

Paper: PMC12884014
